Paper: PMC12083520
Gene lists read by software from the paper's tables and supplementary files (Rummagene). Names were converted to human gene symbols, whatever the organism studied; row order is not kept.

Column: sciadv.adu2079_sm.pdf-0-Basal
Genes (7): ITGA6, KRT14, KRT17, KRT5, NGFR, PDPN, TP63

Column: sciadv.adu2079_sm.pdf-0-Secretory
Genes (7): GP2, MUC5AC, MUC5B, SCGB1A1, SCGB3A2, SPDEF, TFF1

Column: sciadv.adu2079_sm.pdf-0-Ciliated
Genes (5): CDHR3, FOXJ1, PROM1, TUBA1A, TUBB4B

Column: sciadv.adu2079_sm.pdf-3-druggable_taget
Genes (32): ABCA1, DNMT1, DNMT3A, EEF2, EGFR, EPHA2, ERBB2, ERBB3, EZH2, FUBP1, HDAC1, HDAC2, HDAC3, HDAC9, IGF1R, KRAS, LYN, MAP3K2, NECTIN4, NEK11, NOLC1, NR3C1, PIK3CA, PIK3CB, PML, PPP3CB, PRKCI, PSEN1, RXRA, RXRB, SCNN1A, YES1

Column: sciadv.adu2079_sm.pdf-6-Unnamed_2
Genes (50): BST2, CASP1, CASP7, CDHR3, DCDC1, DTHD1, ETV7, FHL2, GLIS3, HIPK1, IFI27, IFI6, IFITM1, IFITM3, IFT172, IFT57, IRF9, JAZF1, KLF13, MAK, MAP3K19, MX1, NEK11, NPHP1, OAS3, PARP14, PARP9, PLSCR1, RP1, SIX4, SLC22A4, SP100, SP110, STAT1, STAT2, STX2, SYTL3, TGM2, TLE4, TNFSF10, TP53BP1, TRIM22, TRIP13, ZMYND12, ZNF157, ZNF19, ZNF3, ZNF440, ZNF491, ZNFX1

Column: sciadv.adu2079_sm.pdf-6-Unnamed_5
Genes (50): BIRC3, BST2, CASP1, CASP7, DCDC1, EEF2, EIF2AK2, ETV7, FOS, HIPK1, IFI27, IFI6, IFITM1, IFITM3, IRF9, LMCD1, LZTFL1, MX1, NACA, NPHP1, OAS3, OPTN, PARP14, PARP9, PLSCR1, RFX3, RPL7, RPS3, RPS6, SLC22A4, SP100, SP110, STAT1, STAT2, STOML3, TGM2, THAP10, TNFSF10, TP53BP1, TRIM22, TRIM32, TRIP13, TUSC3, UBA52, YBX1, ZBTB4, ZNF440, ZNF487, ZNF599, ZNFX1

Column: sciadv.adu2079_sm.pdf-6-Unnamed_8
Genes (50): BCL10, BCL9, BST2, C3, CASP7, CERKL, CFB, DUSP1, DUSP2, EIF2AK2, FOS, GADD45B, HIF1A, HIPK1, IFI27, IFI6, IFITM1, IFITM3, IRF9, JADE1, JUNB, MOK, MX1, NACA, NEK11, OAS3, PARK7, PARP14, PARP9, PLSCR1, RORC, RPL7, RPS3, RPS6, SHANK2, SIX4, SLC22A4, SP100, SP110, STAT1, STAT2, TGM2, THRA, TOB1, TP53BP1, TRIM22, TRIM32, UBA52, ZFPM1, ZNFX1

Column: sciadv.adu2079_sm.pdf-6-Unnamed_11
Genes (50): ALX4, BST2, CASP1, CASP7, DLX4, DTHD1, EEF2, EIF2AK2, ETV7, HES5, IFI27, IFI6, IFITM1, IFITM3, IRF9, MAK, MX1, NACA, NMI, OAS3, OPTN, PARP14, PARP9, PHB2, PLSCR1, POU2AF1, PRMT1, RP1, RPL7, RPS3, RPS6, RUVBL1, SLC22A4, SP100, SP110, SP5, STAT1, STAT2, STOML3, STX2, TCEA2, TMEM9B, TNFSF10, TRIM22, UBA52, YBX1, ZBBX, ZFP90, ZNF440, ZNFX1

Column: sciadv.adu2079_sm.pdf-6-Unnamed_14
Genes (50): ALX4, ARHGAP39, BST2, CASP1, CASP7, CATIP, CDHR3, DLX4, DMRTC2, EIF2AK2, ETV7, GSC2, HES5, IFI27, IFI6, IFITM1, IRF9, LMCD1, MX1, NACA, NMI, OAS3, OPTN, PARP14, PARP9, PLSCR1, POU2AF1, RAB36, RPL7, RPS3, RPS6, SIM2, SLC22A4, SP100, SP110, SP5, STAT1, STAT2, STMN1, STX2, TMEM9B, TNFSF10, TRIM22, TRIM38, UBA52, UNCX, UTF1, YBX1, ZFHX2, ZNFX1

Column: sciadv.adu2079_sm.pdf-7-Unnamed_2
Genes (50): APEX1, ARL6, CAPN1, CARF, CBX4, CNOT8, DSG2, EHMT1, ELF3, ERBB2, ERBB3, FCHO2, HDAC1, HDAC7, IKZF5, ITGB6, ITPR3, KAT2B, LIN7C, MCMBP, MTA2, MXD4, NCOA3, NECTIN4, NOTCH3, NPAS3, PCBD1, PCBP1, PRKAR2A, PTPN2, RAB25, RAB3GAP2, RAD1, SCML1, SMAD4, SMC3, SRP72, STAT5A, STX7, THAP2, TRIP11, UBA3, ULK1, USP22, WWTR1, XRCC5, ZBTB46, ZCCHC17, ZNF287, ZNF451

Column: sciadv.adu2079_sm.pdf-7-Unnamed_5
Genes (50): BARX1, CAPNS1, CCNC, CD81, CDC42BPB, CHD3, DPF2, DYNC1LI1, EBF4, FOXN2, GABPB1, HDAC2, HES4, HSBP1, ILF2, IRAK1BP1, KDM4B, KIFAP3, LZTFL1, MARK3, MDH2, MED31, MED7, MUC15, NAA15, NUCKS1, PCYOX1, POU6F1, PPP2R1A, RAB3GAP2, RAN, SAP18, SHOC2, SMARCA5, SNAP23, SRI, TANK, TCEA2, UBA3, UBQLN2, USP14, WDPCP, ZBTB46, ZFP41, ZNF143, ZNF226, ZNF438, ZNF487, ZNF740, ZNF746
